Source: Rummagene, which extracts columns of genes from supplementary tables. Genes are given as human symbols even where the study used another organism, and not in the table's order.

Genes (80): ZNF396, HIGD2B, SSX3, AKR1C8, MMP10, KLK11, NR6A1, PLEKHG1, AOC3, ICAM1, TBX22, SLC22A14, RPRML, OR2H2, OR5K4, CTAG2, BAIAP2, SCNN1A, IL4I1, RASGRP4, MARS2, CACNA1S, GRIN2A, AKIRIN1, MUC6, SYT17, AGFG1, TSSK2, TMEM184C, MCF2L2, PTPN9, ARRDC5, LAIR1, CBFA2T3, LRRC26, TLE4, RGS8, CSDE1, CDH26, DCST1, SERPINA5, DST, FRAS1, TSPAN32, CDNF, GRIN1, STAC, TSPY1, FBXO6, ADAMTS3, TAF13, KLHL6, PGLYRP3, ITIH3, LPA, FOSL2, PLD5, HAPLN2, WWOX, PPM1E, NPNT, NIPBL, EIF4E, TIRAP, ADORA1, ECE2, IL33R, ZNF136, ENTPD1, FOXL2, PON1, TPM3, AGER, ING1, PIM3, MRPL55, PPP2R1B, HIF3A, HPCAL4, CSF3R
Column: onc2015328x1.docx-0-ILMN_GENE
Caption: Click here for additional data file

Paper: PMC4791215
